Paper: PMC12579231 (part 2 of 4)
Gene lists read by software from the paper's tables and supplementary files (Rummagene). Names were converted to human gene symbols, whatever the organism studied; row order is not kept.

Column: 41467_2025_64622_MOESM4_ESM.xlsx-DEG_unique_down-Gene_ID
Genes (1125): DPM2, ABCF3, ILF3, MADD, CACNA1I, SACK1A, LZTS2, TMEM201, NCOA6, RAD54L2, RBM14-RBM4, MRM1, CAVIN2, MYH9, B4GALNT4, APBA2, SLC25A43, ZDHHC11B, ITGB8, H2BC9, AMN, GBF1, MRC2, ZNF469, PLEKHB1, CHD5, TMEM25, PALD1, RAB20, PLXNB2, MINK1, VARS2, DOHH, SIN3B, SLC46A1, LARGE2, WDR6, NRCAM, FAM117A, YBX3, RYR3, CHERP, OAF, H3C10, SH2B3, MS4A4E, TTYH2, MROH7, C16orf96, DCAF4, FLT1, MRNIP, WBP11, APBA1, TNFRSF25, DYNC1H1, GALNT12, TKFC, ENO1, LOC102724023, DHX30, SLC45A3, GTF3C1, MAPKBP1, PFKP, CNOT12, BAG6, LCNL1, RAB11FIP5, KLF4, HMOX1, ABTB3, PCYOX1L, CNTROB, AJM1, SLC17A9, PCDHGC3, ARHGAP21, XPO5, SLC25A22, IRS1, ESYT2, RRP1B, MEIS1, GP6, ZNF584, CARD9, ITGA10, KCNC4, CCDC88C, TBC1D8, CRB3, PITPNM2, ADGRA2, CIITA, CDK10, PPFIA3, SCAF1, PRSS22, DPP3, TSC2, NUP210, BBOF1, TMEM8B, GNAS, DERL3, ZFYVE28, MFSD2A, MDC1, SHE, FURIN, KCNC3, SYNGAP1, EPN2, IKZF1, TGFBI, SPARC, NCS1, CCR7, PLEKHG2, H1-0, RBMS2, TRIM65, KLHL26, TPCN1, LMNB2, SFRP2, NDRG2, SHMT1, ADIPOR1, PEX5, FGF22, CUL9, NPTX1, CA2, MYO1C, YLPM1, PIGL, PLEC, MXRA8, ACACB, OSBPL5, RHEX, ZFPM1, LILRA4, PTPRS, KCNH2, GAS2L1, DAG1, CARMIL2, ADAMTS10, SGSM1, DOCK3, SPEG, SLC22A17, MFGE8, SRCAP, SEMA4F, RASGRF1, LTBP4, DLG5, CLCN7, PLD3, ZCCHC24, TNR, SIGLEC10, YARS1, CCDC134, SLC25A39, ST6GALNAC4, GATA2, MMP14, CELSR1, KANK2, PAK4, TXNRD2, NOC2L, LONP1, BLTP3A, MXI1, GNAO1, HAUS7, KLC3, TNS3, TRIM46, PLOD3, TMPRSS13, SNED1, ARHGAP33, SLC6A19, SDC3, BCOR, PRSS27, TRAM2, CEP131, KCNK10, AKAP1, SHC2, ARMCX2, MPIG6B, SLC37A2, DHCR24, CUL4A, S1PR1, TLE2, TRIO, FHIP2B, TAF4, VASH1, ITPRIPL1, UBAP1L, TMCC2, TTC7A, MGAT3, TIFAB, FXYD2, SPNS1, WDR27, HNRNPAB, WDR5, ADAM15, BCL2, SLC12A7, FMNL3, ARRB1, HNRNPUL1, MPRIP, PTPRF, NOP14, DPH1, ANKRD55, TDRKH, SAP130, MTSS2, ITM2C, EFNB1, MIMS2, PRDM11, ADCY7, LZTS3, CDC42BPB, SLAMF8, SMC1A, RTEL1, SUN1, MAP4K1, EVA1C, KIF16B, ZDHHC9, FOXO4, BDH1, LAMA5, ZNF74, NSD2, ARMCX4, TOP1MT, COL8A2, ZNF609, EIF3B, NPIPB5, PACS2, BICRA, CELSR2, MAN1C1, TLE1, AGAP6, NELFA, CAPN15, PDZD4, ALDOC, ZC3H12D, PRDX2, ZNF629, AARS2, LDLRAP1, OSBPL7, THOP1, BSN, CEACAM19, ASPNAT, KRABD3, IL11RA, ARID1A, EXOC3L2, ALDH16A1, IL40, SKI, HYAL1, PTGER4, CXXC5, SERPINE1, GTPBP6, PRRT2, PER1, TBC1D22B, C13orf46, POMGNT2, DAGLA, WHRN, GUCA1B, POMT1, ADD2, D2HGDH, STX1A, VMAC, DNAJA4, FTSJ1, DHCR7, SACK1H, CDC42BPG, PPAN, HUWE1, GPR68, NIBAN2, SFI1, STARD9, GABBR1, PSMF1, SLC27A4, KCNA3, GNG8, ADAMTS4, GFUS, GFI1, EHMT1, TPM2, EVPL, SEZ6L, VWF, GAS6, PRXL2A, SLC12A3, CLEC11A, RPA1, PCNT, ATP13A1, SARS2, ENTPD5, SH2D3A, ASPSCR1, FZD1, POLR3H, NFILZ, KIRREL3, PARD3, AP3D1, IL3RA, MAGEE1, HSPA5, ZC3H4, PRMT7, MPPED2, SLC6A9, INTS1, COL4A4, PRSS53, DPH2, CDK2, CAMSAP1, NLRC3, RBM19, FZD5, GPI, PLBD2, GPR135, TET3, KCNK13, PLEKHA7, DNASE1L3, BMP6, BCL9, XYLT1, N4BP3, ABHD15, ZFAT, STKLD1, PRRC2B, SUGP2, BIN1, TIMELESS, ABL1, LRRC56, ANKRD52, ACO2, SLC16A11, SIK2, VIPR1, SPTB, PRNP, ATP1A1, FZD2, BCAM, BAIAP3, FBLN2, SLC38A7, FOXP4, ANKS3, POLE, FANCG, PBX4, TMEM164, GPRASP1, NPIPB4, SIAH2, PPP5C, ITSN1, EBF4, ADARB1, AFF3, PLD4, TLCD2, YJEFN3, PRXL2B, ZNF618, TUBB1, SLC2A11, DHX38, TRAP1, DOT1L, RIMS3, CES4A, HEMK1, RNF123, CRAMP1, CMKLR1, RANBP10, POM121, CD101, MIDEAS, NOLC1, PNMT, DNAH1, PPARA, CLIP2, MAF1, PKD1, PDIA4, COL5A1, IFT54, KMT2D, TAL1, JMJD7-PLA2G4B, GID4, ZNF142, KEL, SNCA, KDM2B, ASIC3, KIFC3, ODAD4, MYC, NCR3LG1, SLC26A11, GABRR2, PC, NUDT17, KLF13, MORC2, OBSCN, TMC6, GALNT2, BRD1, BRPF1, GRAMD4, HERC2, AP1B1, UCKL1, MKRN1, CMIP, AKAP12, SORBS3, MTOR, SOX13, MTSS1, PLCH2, C4A, PANX1, DIP2A, AUTS2, CROCC, PSEN2, USP11, EDC4, KIF13B, FPGS, SCAMP5, TMEM94, ITPR3, CTNS, PTPN23, PACC1, TESC, CREB3L2, MYCL, KLHDC4, POLL, PDXP, GALT, MYBBP1A, SH3TC2, S1PR2, ARL4C, B3GNT7, ENOSF1, MARCHF9, MRAS, LEF1, HAS3, NPHP4, APBB1, BACE1, ISM1, MROH1, DTX3, AXIN2, RCCD1, KCNN4, ANGEL1, CERCAM, FOXRED2, LRP8, LMNA, IGSF9B, SMPD3, MEGF8, ZNF76, SCNN1D, PYGB, FSD1, WDR90, ZNF689, BAHCC1, NPIPB12, SAMD10, ZNF367, GSTM5, TRAK1, TSC22D1, SPINDOC, ATXN7L2, NEURL4, EPHA2, SACK1F, PDIA5, ZNF236, L3MBTL2, TEX2, BCAR3, JMJD8, CORO6, KSR1, SLC39A14, AKR7L, DQX1, OR2W3, IFRD2, EPPK1, CIZ1, MAP1A, BHLHE40, ANKLE1, COMT, HPS1, ERCC2, FITM2, SLC5A5, MOGS, IBA57, CHST12, CNTNAP1, RAB11FIP3, DGKA, IFT172, TP53, L3MBTL1, RNF207, LTB4R2, ENO2, IRAK2, FNDC11, GRWD1, TNFRSF21, PDE4A, EP400, EIF4A1, AFMID, PALM2AKAP2, ZBTB16, TMEM214, TRABD2A, ZMIZ1, ADAMTSL5, IFT140, CHST7, CCDC120, RPTOR, IPO13, PCDH1, MARS2, KANK3, KCTD19, SF3A1, CHPF, BMP1, IFNLR1, RIPOR3, NCDN, STIP1, ATP2A2, TCOF1, RIN2, WDR81, FBXO41, RET, ALS2CL, HLA-DOA, SHANK1, EPAS1, SEC14L4, ZFTA, DSCAML1, SH3BP4, CREBBP, PNPLA7, TRPM5, EFTUD2, URB1, XK, GPR63, PLCG1, C20orf203, SLC25A35, GPR157, IKZF4, BAHD1, IRF8, SAXO4, BCL11B, SUPT5H, ABCC1, CELSR3, TCF7, DEGS2, CENPO, PRR5L, RNF157, NBPF1, ZNF696, PIK3IP1, TONSL, TRIB2, SMAD7, MTA2, GPATCH8, ZNF366, BACH2, LIG1, STXBP1, HGH1, PTCH1, PLCB3, ACHE, TJP3, UBR4, DHX37, ADCY3, NOP9, FSCN1, PRSS41, ITGA3, CEP85, NUP188, STARD8, REXO1, DAB2IP, SH3TC1, SH3PXD2B, RIPOR1, SLC29A2, RSAD1, AHCYL2, GPR162, SCNN1A, CYFIP1, SLC35F3, DCAF12, NID1, LRP5, PTPN9, MICAL3, RGCC, RNFT2, MYLK, SERPINF1, RNH1, PRR12, ATN1, CACNG8, ACER2, JMJD7, ADCY9, ARHGEF12, FHL1, POLR3E, PTK2, ODF2, UCK2, TSPAN18, FRMD4A, ARHGAP31, CUX2, CACNB3, GTF2I, SLC38A12, VAV2, GNAZ, SLC22A23, PSMD3, SEPTIN9, PPP1R26, ITGB2, MLXIP, BMP8B, DAPK1, PIP5K1C, SNRNP200, SLC7A8, HYPK, P3H3, CACTIN, TTC24, XRCC6, APP, TSHZ1, IGSF8, POLR1A, MAP3K9, ACLY, MERTK, PIK3R6, ZBTB39, C1orf198, ADGRB2, ZAP70, ADGRD1, CEL, ATP13A2, MTHFD1L, SLC38A10, DNHD1, ZFP36L2, ANO8, SUFU, SYNE3, NPR2, FYCO1, CCDC154, HIC1, PIM1, THRA, KMT2A, SREBF1, USP54, PER3, MEN1, CD81, ZBED3, CDIP1, TEF, CAPN3, TULP4, TTC16, PCNX3, SCART1, KLHL29, SMPD4, FRMPD3, GSTM4, C2orf92, ZCCHC14, CYP46A1, LTBP3, MAP2K1, SFXN2, CACNA1H, RAB15, PDGFA, RILP, DNAI2, POLRMT, DGCR8, SIPA1L3, CARD11, CX3CR1, RUSC1, CYB5R5, UCP2, EGR1, TTC12, FADS1, ZSWIM9, ELAVL1, CELF3, PHF2, JAG2, CHD6, KYAT1, ADAMTS13, HS3ST3A1, SLC7A5, CD6, PRDM15, CLCN2, RASA3, POLD2, CNKSR1, TBC1D9B, TMEM63B, LRIG1, CDK18, SDK2, LRP1, ECM1, CXCR3, PRELID3A, PEAR1, ETS1, MARVELD1, GNA12, SLX4, TTC38, DHODH, DDIT4, MSH5, GPA33, GLRX5, TAF6, TGM2, MYO1A, MFSD2B, ARVCF, NPFF, ALOX15B, ADORA2A, UNK, TSPAN4, MTCL1, PLXNB1, ANK1, PAPLN, SYNGR3, INCENP, PDCD11, WDR46, NOMO2, ATAD3A, SV2A, SPTA1, CTTN, SEC31B, QPCTL, ATAD3B, PRX, AZIN2, FBXW8, GDPD5, KLC2, EMILIN2, BBS1, NAGA, KLF1, ELFN2, CPSF1, ALDH5A1, WNT10B, MFSD12, TECTA, GOLGA3, URB2, TBX21, ATXN2L, TECPR1, ARHGAP35, GOLGA8A, HID1, PER2, NLRP7, ARHGAP6, ALDH4A1, SHISA7, POLG, TBC1D9, SIGLEC6, CRTC1, RRS1, CORO2B, MARCHF8, LRFN3, CCDC9B, CD247, PRKCH, PVR, TMEM120B, AARS1, GGT7, SBF1, CIC, PCSK1N, NAV1, LSS, PROSER2, AFAP1L2, ZMYM3, AP2A2, AMIGO1, NHSL3, FNBP1, PRKCA, GOT1, PPIL2, MDN1, CDH24, FAM168B, USP36, PPM1J, PRRT1, NOXA1, EPHB6, SPIB, AGBL2, TRAPPC10, ACVR2B, ITPKB, RAI1, ASAP2, PAN2, FGFRL1, COL6A1, NEURL1, POM121C, NRBP2, TBCD, MLC1, CCDC102A, C3, ACOT11, HDC, RAB44, RFX1, DUS3L, MAP4, DLX4, NCALD, WWC2, DIAPH1, MCF2L, LGMN, GSN, HACL2, EARS2, VWCE, ARHGEF37, AEBP1, ZNF532, PLXNA1, SNX15, PLXND1, MED24, GAL3ST4, ELK1, NUMA1, HAUS5, SRP68, QSOX2, HS6ST1, RANGAP1, PTGIR, ZNF70, HEG1, PCED1B, CTU2, EHD3, ANXA6, TENT4A, STK36, CDRT4, CD5, ZNF831, INF2, DCTN1, IRF4, HIP1R, RDH13, UAP1L1, SLC7A6, FBRSL1, DDX54, ZNRF3, DNAJC6, GIPR, TELO2, MCM2, TPBG, ERFL, NLGN2, OPA3, ABCF1, MC1R, TNXB, SLC2A1, RASGRF2, JADE2, STEAP3, VEGFB, NPTXR, TULP3, SALL2, HHAT, SPPL2B, DNM1, SPTBN5, CRELD1, PHRF1, SUPT6H, CYTH3, NAGPA, TRIP10, ABCC10, FOXO3B, TRIM10, HECTD4, TMC8, NOMO1, USP5, MAN2B1, PLXNA3, GMPR, ABCB8, HSPG2, LTK, ATP10A, DNAJC11, MATK, TFR2, PPM1N, ADA2, NAB2, DSP, POU6F1, CLCN6, XYLB, FAM78A, DDR1, FCGBP, NF2, PDGFB, ENTREP3, AHNAK, CRIM1, GFI1B, SLC5A6, KMT2B, SLFN14, GRM2, HNRNPA0, ARHGAP32, NFATC2, SLC39A11, DCHS1, AMIGO2, EME2, TUBG2, SOCS7, FGFR2, ASNS, OVGP1, SLC4A3, CEP72, NDUFV1, MTA1, CABLES2, IQSEC2, FLT4, HDLBP, ANKH, SCARB1, PPP1R13L, ASIC1, FKBP4, DNAAF5, ANKS1A, MAP3K12, GNB3, EPHX2, MUC20, PACSIN1, TENT5C, UBAP2L, CD74, GPSM1, ANKS6, VARS1, B4GAT1, ALAD, TRAF4, PFKL, CNNM4, ZDHHC11, SEMA7A, ADAMTS1, ZC3H7B, AQP1, TFAP4, SMAP2, OCLN, ALDH18A1, GFRA2, DBP, WFS1, CRTC3, ZNF318, PTK7, KLF9, NFIX, LETM1

Column: 41467_2025_64622_MOESM4_ESM.xlsx-DEG_unique_down-Gene_symbol
Genes (1168): CARD9, RBM19, DQX1, GAS2L1, TTC38, SYNGR3, TBC1D26, STK4, YARS1, HECTD4, DNHD1, PRNP, ADORA2A, STX1A, UBAP2L, PPFIA3, CTTN, RAB11FIP5, TBC1D9B, ZNF318, FOXO4, HPS1, ZNF532, ZC3H12D, ATN1, GLRX5, TTC7A, DAG1, NBPF1, HNRNPA0, SPNS1, HACL2, DLG5, CNTROB, SCART1, CUL9, SEMA4F, MAP3K12, THOP1, CRELD1, CIC, NSD2, COL8A2, TBX21, ZFAT, CELF3, PYGB, CLCN6, NOLC1, TUBG2, LSS, DGCR8, PCNX3, KMT2B, GTF3C1, IFRD2, C16orf96, PRELID3A, SOCS7, B4GAT1, DCTN1, GFUS, PRDM15, SLC22A23, C3, CYTH3, NID1, ARID1A, FNDC11, TDRKH, ZNF236, POLR1A, PAN2, HID1, ESYT2, ABCB8, PLCH2, CELSR1, EHMT1, ZNF142, DIP2A, ITM2C, PDIA5, TTYH2, ANK1, SACK1H, KCTD19, AKAP12, MTSS1, TMC8, KLHL26, ADD2, HS6ST1, KANK2, CLCN7, VWCE, GPATCH8, GNAZ, TCF7, DAB2IP, PLD3, NLGN2, AP2A2, ERCC2, IBA57, ANKS6, C20orf203, FBXW8, CAPN15, HUWE1, SLC16A11, SH2D3A, TMEM8B, SUPT5H, TMEM201, KLHDC4, TRIP10, TMEM25, CMIP, CYFIP1, SRCAP, CNKSR1, EPHB6, MDN1, TELO2, LRIG1, PDGFB, ALDH16A1, FLT3LG, TBC1D5, GABRR2, GGT7, AXIN2, NUP188, PAPLN, HAS3, NPIPB12, TRAP1, MYH9, MT-CO1, ZFYVE28, ZNF366, FYCO1, JAG2, MERTK, PEX5, PVR, RASGRF1, SDC3, PIGL, ANKS3, MIDEAS, TMEM214, GPR162, BLTP3A, EBF4, FHIP2B, SIGLEC10, HSPA5, PARD3, KLC3, KCNC3, NUMA1, CHST12, PACSIN1, FKBP4, PLXNB1, NPIPB5, ZBED3, ADAMTS10, MARS2, XYLT1, ADAMTS1, QPCTL, PALM2AKAP2, TJP3, DHX38, SCNN1A, NLRC3, ZBTB16, HDC, GMPR, GPR39, SLC5A5, TRIM10, THRA, SLC46A1, ADCY9, COL5A1, RIMS3, MARCHF8, TXNRD2, DOCK3, ZNF629, VMAC, POU6F1, MEIS1, PRR5L, NOMO1, HIC1, SLC37A2, DLX4, PPIL2, PIK3R6, DCHS1, BCL2, KYAT1, ELAVL1, LILRA4, JADE2, AKAP1, CXCR3, PER2, SEZ6L, PRSS53, PDGFA, TKFC, MEN1, ATXN2L, ADARB1, FHL1, HEMK1, SFXN2, PTPRS, VASH1, APBA1, CERCAM, DSCAML1, CDC42BPB, PLEC, TPBG, SLC25A39, ARHGAP32, AQP1, EPAS1, CHST7, MTOR, H1-0, EVPL, GNB3, ARHGAP21, ANGEL1, MCF2L, PTCH1, RTEL1, PRKCA, WDR46, RNF123, ARMCX2, NELFA, SF3A1, NOMO2, YLPM1, PRRT2, MYO1A, RBM14-RBM4, SFRP2, DIAPH1, ADA2, EPPK1, SCAMP5, ADAM15, DNM1, TTC16, TRIM65, SH3TC1, BMP8B, SLC2A1, ASNS, LEF1, BRD1, RAB15, PIP5K1C, NPFF, AHNAK, WNT10B, CORO7-PAM16, CDK10, TAL1, HIP1R, MPRIP, CPSF1, AKR7L, CA2, CXXC5, JMJD7-PLA2G4B, NCOA6, SLC38A12, SLC26A11, ENOSF1, ENTPD5, HHAT, PDE4A, DDR1, FAM168B, PPARA, SLC39A14, TET3, MED24, KCNC4, RPTOR, ZCCHC14, TP53, SPTA1, PLD4, L3MBTL1, GDPD5, MLXIP, KLF1, VAV2, ZNF831, CERS4, NEURL1, IRS1, IFT140, INF2, AEBP1, GTPBP6, SEC14L4, SLC22A17, ADAMTS4, CAVIN2, PTPRF, PTGIR, SH3PXD2B, SYNE3, FSCN1, NPR2, ARHGAP6, CX3CR1, RNH1, RAB20, RYR3, TRAF4, LTBP3, DGKA, MYCL, NCR3LG1, CTU2, CACNG8, HMOX1, MDC1, DNAAF5, TNS3, ANO8, MRC2, CLIP2, SEMA7A, GFI1, EME2, STARD8, ST6GALNAC4, DNASE1L3, BIN1, STARD9, VEGFB, TSC2, ENTREP3, ZNF74, IGIP, MAP1A, EIF4A1, KCNA3, DOHH, RIPOR1, MRAS, ABCC10, SGSM1, C2orf92, TTC5, PFKP, TSHZ1, ANKRD52, TLCD2, SHISA7, CD74, BCOR, SUFU, NF2, DDIT4, SLC38A7, CDIP1, ASAP2, GRAMD4, DNAH1, SLC38A10, TGFBI, CNOT12, PRMT7, POLD2, ABHD15, HYPK, MAN2B1, SLX4, GBF1, ACACB, APBA2, GPRASP1, CROCC, SLC5A6, LIG1, PRSS27, TSPAN18, KMT2D, ZNRF3, ZNF70, EPHA2, GNAO1, MFSD2A, CDC42BPG, ZNF684, NRBP2, MRM1, ZC3H4, BMP6, SLC29A2, ADGRD1, AGAP6, SNED1, ADAMTSL5, RIPOR3, GSTM4, DHX37, TNFRSF21, IFNLR1, ANKLE1, GIPR, TTC12, MCM2, CDK18, SIGLEC6, ZAP70, PPP1R13L, TTC24, SEC31B, ARHGAP35, EPHX2, SLC25A22, SUN1, HSPG2, ARRB1, PRSS41, LGMN, PHRF1, KSR1, MAN1C1, CACNA1H, IL11RA, BMP1, KLF13, ZNF696, PPAN, CD101, SCAF1, CNNM4, MMP17, ABCF3, ADGRA2, FBRSL1, PLEKHG2, TFAP4, EVA1C, MTCL1, NFIX, NCALD, TMC6, XKR6, MFSD2B, LRRC56, GAS6, ENO2, CACNA1I, HS3ST3A1, VARS1, ADCY3, CYP46A1, PPM1J, DAGLA, INTS1, MROH7, BAIAP3, GATA2, AHCYL2, CEP131, YJEFN3, AFAP1L2, CCDC106, AMN, FMNL3, CCDC120, OSBPL5, CNTNAP1, HLA-DOA, CCDC154, CUL4A, JMJD8, KLF4, WDR27, DHCR7, GOT1, DUS3L, HAUS5, CABLES2, EXOC3L2, FAM78A, CHD6, SUGP2, DNAJC11, SLC25A35, B4GALNT4, MKRN1, VARS2, SERPINF1, SUV39H1, ADIPOR1, TAF6, DYNC1H1, ZNF543, NAV1, POLL, ODAD4, ALDH4A1, LCNL1, WWC2, MICAL3, MRNIP, ITGB2, ALAD, BBS1, SLC39A11, ACOT11, TRPM5, CACNB3, SMAP2, IGSF8, PACS2, PRXL2B, XK, AXDND1, RNF157, STK36, FITM2, MPIG6B, RNF207, H2BC9, MYBBP1A, TENT4A, RUSC1, DCAF4, ALDH5A1, HNRNPAB, OPA3, RPA1, SHE, KIRREL3, PCSK1N, SCARB1, RNFT2, LMNA, SIN3B, RGCC, ARVCF, FPGS, MAPKBP1, FTSJ1, NPHP4, SAMD10, BACH2, PCYOX1L, C13orf46, TPCN1, TLE1, TNR, TCOF1, PSMF1, IQSEC2, AFMID, FNBP1, SDK2, SIK2, MAP2K1, NOP9, CORO2B, AARS2, TSC22D1, IPO13, ANXA6, UCP2, MAF1, BCAM, GNG8, PRSS22, MFSD12, TMEM63B, IL40, TP53I13, XRCC6, SLC35F3, CABIN1, FURIN, DERL3, DPM2, IRAK2, SLC7A8, NLRP7, UCK2, CRTC3, TTLL1, EDC4, EMILIN2, PCDHGC3, AJM1, PPP1R16A, DPH2, EHD3, SCNN1D, BCL9, PLEKHB1, XYLB, ZDHHC11B, ZFPM1, ELFN2, DNAJA4, SH3BP4, CD5, NUDT17, ALDOC, FGFRL1, DOT1L, CDK2, SNRNP200, PLCB3, TOP1MT, CRAMP1, GPR135, COMT, TEF, MMP14, FOXRED2, TRIB2, NDUFV1, SLFN14, SLC45A3, RAI1, FXYD2, ARHGEF12, FGF22, TECTA, SPARC, IFT172, NPTXR, PACC1, TNXB, POM121C, LARGE2, ATP10A, PRR12, PLEKHA7, ACER2, CIZ1, OR2W3, CCR7, CUX2, BRPF1, NFATC2, KLC2, KCNH2, CD81, GPR68, BCL11B, NOXA1, YBX3, NAGPA, FBXO41, CHD5, COL6A1, P3H3, FRMPD3, NPIPB3, BAHD1, JMJD7, ACHE, IKZF4, TMEM164, TRAPPC10, SERPINE1, FLT1, GRWD1, ZMYM3, TLE2, RSAD1, SMIM7, USP36, POLG, KDM2B, SOX13, BACE1, ACO2, TRAM2, PC, AARS1, PFKL, FZD5, FGFR2, ADAMTS13, SBF1, TRIM46, MADD, PER1, C2CD4C, NPTX1, POLR3H, ATAD3B, RHEX, FCGBP, ASPSCR1, MEGF8, PAK4, VWF, NOC2L, PRRT1, TIFAB, SRP68, SLC6A19, TMPRSS13, MAP3K9, LTK, ABCF1, KANK3, C4A, BAG6, PLBD2, CCDC88C, LRP5, ZNF584, WDR83, SALL2, ZFP36L2, DNAJB13, KIF13B, DGAT2L6, CLCN2, EGR1, ZFTA, MC1R, PDPK1, SLAMF8, OCLN, POLRMT, KCNK13, ILF3, LTBP4, SLC7A6, SYNGAP1, MGAT3, PIM1, RANBP10, AMIGO1, CRTC1, ZDHHC9, ACLY, ANKRD55, NRCAM, HAUS7, ETS1, MARCHF9, DNAJC6, ALDH18A1, IKZF1, MAP4K1, S1PR2, ZNF609, SLC12A3, CELSR2, GPSM1, RCCD1, RAB44, AP1B1, GOLGA3, CARD11, SUPT6H, DNAI2, ZMIZ1, LTB4R2, ARID3C, DSP, FRMD4A, BDH1, RILP, GNAS, SPEG, STEAP3, SACK1A, BHLHE40, PDXP, ARHGAP31, CREBBP, RBMS2, TBC1D9, SPPL2B, SMAD7, AGBL2, PNMT, CEACAM19, ARID3B, OBSCN, NFILZ, STXBP1, PIK3IP1, SLC12A7, INCENP, RAD54L2, AP3D1, RRP1B, PDCD11, CARMIL2, CIITA, SAXO4, ALS2CL, KCNN4, S1PR1, PRDX2, CFAP410, TAF11L10, POM121, UBAP1L, TRABD2A, ALOX15B, RIN2, CES4A, MTA2, SAP130, D2HGDH, CCDC9B, GFRA2, TULP4, FZD2, CREB3L2, TSPAN4, SPINDOC, DEGS2, CAPN3, WHRN, RRS1, KRABD3, MSH5, CRB3, TESC, DBP, SHANK1, LZTS2, LRFN3, PNPLA7, HDLBP, PPM1N, MT-ND5, PCED1B, LDLRAP1, EFTUD2, COX11, URB1, AZIN2, MPPED2, FOXO3B, SMPD4, WDR6, KMT2A, FADS1, USP11, MAGEE1, PTPN9, RFX1, POMGNT2, NUP210, SHMT1, ADGRB2, LRP1, PANX1, APBB1, CMKLR1, CELSR3, SNX15, CCDC134, SLC7A5, TSPO, KEL, SIAH2, CEP85, ANKH, ZNF469, MORC2, TBC1D22B, CHERP, SACK1F, PCDH1, EARS2, TMEM94, CD6, ZNF367, IFT54, GSN, GUCA1B, PSMD3, HGH1, PLXND1, MXI1, MUC20, SPTBN5, REXO1, TEX2, PRDM11, ZNF76, NCS1, PER3, DTX3, NAGA, PHF2, PLXNA3, SV2A, SLC27A4, RET, IRF8, CLEC11A, SLC17A9, PRRC2B, AFF3, CD1D, MOGS, AMIGO2, NDRG2, ARHGEF37, DDX54, PLCG1, PRX, MATK, MTSS2, ZC3H7B, NEURL4, TGM2, N4BP3, DHODH, ABL1, ASPNAT, ATAD3A, MINK1, PPP5C, COL4A4, EPN2, TRAK1, ATP13A2, SPTB, POMT1, LZTS3, WDR5, FOXP4, MYC, MAP4, ITSN1, ATP2A2, APP, CORO6, CDRT4, SNCA, MIMS2, TIMELESS, ADCY7, SPIB, VLDLR, MS4A4E, GPA33, OSBPL7, UNK, DPH1, HERC2, GRM2, SLC6A9, MT-CYB, WDR81, ARL4C, PIGG, ARHGAP33, TMCC2, ATXN7L2, MTHFD1L, GPI, ODF2, SLC2A11, GP6, SLC25A43, MARVELD1, TBCD, WBP11, GALNT12, PLXNB2, MED18, PSEN2, BCAR3, GPR63, PPP1R26, ZDHHC11, SMC1A, GOLGA8A, PBX4, ZNF689, PROSER2, ISM1, HYAL1, ZBTB39, QSOX2, CYB5R5, PDZD4, NUDT7, MYO1C, ABTB3, L3MBTL2, TULP3, FSD1, RDH13, IRF4, ITGA3, PTGER4, SREBF1, NOP14, CAMSAP1, IGSF9B, EFNB1, PITPNM2, SEPTIN9, TRIO, RASGRF2, EP400, MTA1, HNRNPUL1, TNFRSF25, UCKL1, URB2, FZD1, STIP1, GNA12, GALNT2, USP5, CEP72, GID4, POLR3E, GSTM5, BICRA, ANKS1A, PRXL2A, TFR2, EIF3B, CEL, ASIC3, KIFC3, LMNB2, UBR4, STKLD1, DHCR24, ZCCHC24, SARS2, FLT4, PKD1, FANCG, CCDC102A, ARMCX4, ZNF618, TMEM120B, CD247, DHX30, MYLK, SFI1, UAP1L1, SH2B3, NIBAN2, PRKCH, LONP1, ERFL, POLE, TENT5C, KIF16B, SKI, C1orf198, H3C10, NAB2, ITPR3, ITPRIPL1, PTPN23, CENPO, IQCH, SHC2, PDIA4, PCNT, WFS1, SMPD3, NCDN, PLOD3, RAB11FIP3, SH3TC2, KLHL29, RANGAP1, HEG1, TECPR1, FAM117A, PALD1, MROH1, B3GNT7, PLXNA1, GTF2I, TPM2, TAF4, USP54, VIPR1, WDR90, MFGE8, AUTS2, TONSL, PEAR1, DCAF12, ITPKB, CACTIN, ITGB8, ASIC1, CDH24, KLF9, OVGP1, PTK2, CCDC40, SLC45A4, LRP8, ITGA10, FBLN2, XPO5, MXRA8, TBC1D8, TUBB1, ATP13A1, DAPK1, ECM1, CHPF, SIPA1L3, PTK7, OAF, NHSL3, MLC1, BAHCC1, ACVR2B, CTNS, DPP3, ZSWIM9, RASA3, SLC4A3, CRIM1, GFI1B, SORBS3, BSN, ELK1, GPR157, NPIPB4, GAL3ST4, KCNK10, LETM1, LAMA5, GALT, IL3RA, ATP1A1, BBOF1, GABBR1, ABCC1, ENO1

Column: 41467_2025_64622_MOESM4_ESM.xlsx-Our_study_DEG_up-Gene_ID
Genes (1395): RPL22L1, CDC40, PPP1R12A, RPLP0, BRCA1, MIER1, WDR5B, BIRC3, PAIP2, TRMT10C, USP53, SPAG1, KRAS, ARHGAP15, ZNF613, SRGN, CMTM2, TPST1, BAZ1A, ZNF426, HTATIP2, RLF, RGL4, NAT1, DLD, NTNG2, CCDC25, C1D, PKN2, SCLT1, ZCCHC10, UBLCP1, ORC5, UBTD1, LUC7L3, SKAP2, TUBE1, BARD1, DTWD1, SNRPD1, RLIM, PICALM, NDUFA6, NDUFB3, BRIP1, ATAD1, STAG1, ARL3, SUPT3H, MRPL33, ACTR3, LCORL, KIAA0825, ATG3, PPA1, OLAH, NRG1, MED31, PSMA4, EEF1B2, C9orf72, PPIP5K2, SNRPF, SFT2D1, LYRM1, GTF2F2, ZNF480, ARMH2, EMC2, SELENOK, RPL9, MRPL50, TXNDC9, RICTOR, NUFIP2, SLC25A20, FAM8A1, RAPGEF6, AIM2, RILPL1, PTPN22, SERPINB10, FBXO4, SMNDC1, ITGA1, TBK1, NT5C2, DENND1B, TMEM242, PTS, EFCAB12, DNAJB14, TAS2R46, TMEM126B, ATG10, TRAPPC13, MRPL3, PHAX, HAT1, UBA6, PPP1CC, CCDC28A, MPZ, HENMT1, DHRS9, IMMP1L, N4BP2L2, RPL27A, PIP4P2, SMARCD3, DNAJB4, CPT1A, TBPL1, IFNGR1, ARID4A, DEFA4, PTGS2, MOCS2, COX7B, TNFSF14, NICOL1, WDFY1, CIAO2A, ZNG1B, PHTF2, SUB1, HSBP1, MFN1, TBL1XR1, ATP5MK, RPS7, F5, RPL34, PADI4, RPS29, SEM1, SLC10A7, GORAB, ATPSCKMT, ERH, CTSS, PPM1B, TYW3, MRPL13, HIGD1A, KIF20B, ASAH1, CATSPERB, BTF3L4, PPBP, FRA10AC1, COX7C, CKLF, GFM2, TWF1, ZNF277, AK9, ANP32E, ARHGAP24, ADAM9, FMR1, IGBP1, MORC3, MGAM, RMP24, PPWD1, ANKRD22, MRPL15, MYCBP, APIP, GTF2B, CNOT7, PIAS2, BAZ2B, DPH5, RNASE2, SLCO4C1, SRSF1, GALNT3, C6orf62, RRAGD, COQ10B, GLRX, SYF2, DAPP1, ZNF350, IL18R1, METTL4, C1GALT1C1, TPT1, SLITRK4, RANBP6, GPR174, RHOT1, KRR1, TMEM167B, STX7, ZNF230, BBS7, ACOT13, ATG4C, BLTP3B, PCNP, RPS14, MARCHF7, CHCHD1, ANAPC10, METTL25, MAGOHB, INHBB, ZBTB6, MRPS31, ACSS3, SYNCRIP, ATP11B, RPS8, STK17B, LYST, MXD3, HNMT, OSGIN2, EEF1A1, TBC1D15, CD55, RPL30, IFITM2, MDH1, DERL2, UBE2J1, CREBRF, NUP37, ETFDH, SELL, ALPK1, TMX3, LOC122455342, TCEAL8, SSR3, SRP9, RAB1A, MSRB1, NSA2, TIA1, TENM1, GNPDA2, DCAF13, EFHC2, MCTP1, FBXO8, COX6C, FSD1L, CLDND1, COA1, ZNF680, CYSTM1, OSTC, ADGRG3, QPCT, RWDD1, MAP2K6, MYNN, DHRS7B, ARG1, ZNF93, DHX40, CHD9, B3GALT2, MNDA, MRPS18C, HSPA14, PSMA6, CCDC186, EPM2AIP1, FBXO22, GPR141, TDP2, UBA3, ZNF438, CCDC112, SSX2IP, SELENOF, DNAAF11, CTBS, CHURC1, MCEMP1, MIS18BP1, ACAT1, PUS3, VAMP4, MGAM2, MTX2, ABHD13, NKAPD1, ZNF267, PDK4, RGS2, FXR1, RPA3, RNPC3, BROX, SAMD9, MTBP, ZNF678, HMGB2, FAM204A, RARS2, ZC3H15, GK, TUT7, HSPA6, POT1, RB1, PAPOLA, ITM2A, SASS6, LRRN1, TMBIM4, AP1S2, RBBP8, CGRRF1, ZNF791, ATP8B4, TRIM13, PSMC6, ZUP1, BTBD10, CHD1, MMADHC, ARL6IP1, AQP9, PCMT1, BPNT1, FCAR, RPRD1A, DNAJA1, PPP3CB, PNISR, GPR155, FHIP2A, ATP5F1E, DYNLT1, ABCD2, BTBD8, GPR18, RTKN2, SCO2, ATP5PO, PIK3C3, ZNF322, COX7A2L, ORC3, TFEC, OLA1, ARL6IP6, BBIP1, ZNF483, RORA, FEM1C, STK17A, MEMO1, WDFY3, HNRNPH2, METTL5, TXN, AFTPH, RAB19, CFH, IL18RAP, ZMAT1, CCDC34, EFCAB7, NABP1, EIF3E, CD58, TRMT10A, RPS25, RPL5, ZNF816, BIRC2, CPEB2, B2M, TSNAX, DDX50, OSBPL9, LAMP2, TIMM8B, LSMEM1, ORMDL1, ORM2, CLEC7A, TRIM23, DNAJC15, CTDSPL2, STEAP4, IFT88, CSTA, DNAJB9, DIS3, ATP6V0E1, C6orf163, ZNF432, UPF2, SNX13, ACSL4, PAK1IP1, ARHGAP5, DTD2, POLR2K, DOCK4, CREB5, CDK1, NDUFAF2, PARP8, CD302, DCUN1D1, CR1, SUPT20H, HSDL2, DCLRE1C, CCDC126, MMP9, RIGI, OTX1, SVIP, TLR1, TAF13, TAF9B, ZMYM2, PPP2R2A, ARPC3, ABCA13, G2E3, ANKRD12, MAP2K4, TMEM41B, SCOC, CDK7, MAP9, FAM151B, HDX, KRCC1, TPMT, TMEM161B, TMEM167A, ATP7A, CISD1, PARL, ORM1, APMAP, APH1B, GALNT1, GPCPD1, OLR1, MZT1, ALG10B, TMEM71, PTAR1, NXT2, EIF2AK2, SLC35A1, ZNF888, CEP152, ZBTB41, ETFRF1, RPS27A, MRPL48, ZNF14, LCN2, LSM3, IL1R1, NBN, ANAPC13, TXNDC17, SNX4, OSER1, ECT2, CLEC6A, CD48, PPP4R2, HSPA13, CHUK, DUSP13B, BORCS7, FANCB, HSPBAP1, KAZN, TYW5, ZFAND6, REM2, TNPO1, PRPF18, ALOX5AP, AP5M1, ADAM10, LRIF1, RNASE3, ACTR6, APOBEC3A, EIF2A, TADA1, IFIT5, LBR, SNRNP27, CRBN, MOSPD1, CDC26, ARPP19, ABHD10, LY96, STAP1, ATP5MJ, PPP3R1, RPS9, CCNT2, MMP25, KPNA5, P4HA1, OMG, RPL7, CD59, MSMO1, FAS, XRN1, CEP20, CERT1, KIAA1143, LPCAT2, TTC14, CRISP3, ZNF638, HSD17B11, GPBP1, YAF2, NME7, BTNL8, TUG1, SRP72, CA4, ATP5F1C, PTRH2, TMEM106B, VPS50, WDR48, COMMD2, OTUD6B, ANGPT1, CASP3, EVI2B, SMIM26, EVI2A, GTF3C3, NDUFA5, CKAP4, SLF1, INSC, C11orf71, AMN1, RPL35, AP3S1, MINDY3, RHOB, TATDN1, POMP, EXOC1, LIPN, LRRK2, RPL23, PLRG1, IFRD1, TXNL1, ANXA1, SUZ12, XRCC5, RPS13, LSM5, CWC15, RPS20, CCPG1, HMGA2, GYG1, ASNSD1, VMP1, AGTPBP1, MKLN1, ATRX, RPS6, CD52, SKIL, CEACAM4, NDUFAF7, NQO2, TLR10, ZNF254, ING3, EID1, ZGRF1, TMEM135, INTS6, TNFRSF9, MSRB2, NECAB2, TLR8, EDEM3, SF3B6, RPL37, MRPL40, SLC22A1, RPS5, ZNG1A, ABHD5, SS18L2, ECHDC1, VRK1, U2SURP, TBC1D32, TAS2R50, ZBP1, ABHD3, CHMP2B, MXD1, RPS15A, GZMA, ZNF552, CWC27, GPR160, COX6A1, MANSC1, THAP6, LETM2, TMEM168, ST3GAL6, RARS1, CDC73, CLEC4A, KANSL1L, PIN4, PIGK, PYROXD1, CNIH4, SREK1IP1, SKA2, VPS8, HMGB1, S100P, ZNF644, RSL24D1, BRIX1, TOP2A, DYNC1I2, ABCA1, MTARC1, PSMA3, HSD17B13, RPS18, PCMTD1, TMX1, PLA2G4A, STAM2, MMP8, SDCBP, RPL31, OMA1, CEP162, RNF2, LMBRD1, GSTO1, SMIM20, IFIT3, MCTP2, ROPN1L, CMC1, MRPL47, ELANE, C11orf58, IPMK, STAG2, ST6GALNAC3, KATNBL1, CLN5, CUL4B, COX15, PSMD10, ANKRD49, TASL, TMEM59, HSP90AA1, GSKIP, RPS12, ZNF813, CASP4, POU5F2, NSMCE2, NRBF2, COPS2, ZDHHC17, GMFG, VBP1, PSMD14, UGP2, LILRA5, VNN2, IDI1, DEGS1, PTPRC, RPAP3, CCNDBP1, RNF151, PTBP2, POLE4, USP15, CDA, CD69, TOPORS, HYCC2, HMGCR, MRPS33, SNRPE, USP16, KIF27, MYBPC3, PROK2, ZNF32, LAMTOR3, VRK2, BORA, DAPK2, DPY30, ZNF845, GTPBP10, BEST1, CSGALNACT2, TXNDC16, BRAF, CAB39L, RPS3A, SH3GLB1, RPS11, CEP44, MRPL22, DDIAS, PLK4, CEP19, UQCRB, TMED2, CARD16, LYSMD3, CDC5L, TAX1BP1, RAB3IP, STXBP3, VTA1, CEACAM3, C3orf62, NDUFS5, CLK4, RUBCNL, PHIP, KIF2A, RPL13A, RNF149, MIER3, STARD3NL, SCFD1, GDAP2, COX7A2, RRP15, ZNF776, RAP1A, CEP97, CCDC15, MMS22L, CCDC152, IVNS1ABP, FAM76B, BEND7, SH2D1A, TRIM2, MOB4, BLOC1S5, CWF19L2, BLTP1, SRP14, DECR1, CNEP1R1, METAP2, PSMB1, CAPZA1, MARCHF1, SLC11A1, ZCCHC7, ARPC5, H3-5, BTLA, C1GALT1, SHLD3, CLEC2B, CIRSR, ATP6V1G1, TMEM260, DPH3, PGM2, RELCH, UBE2B, SLC36A4, CHMP1B, PGGT1B, SELENOT, RRM2B, CCDC43, FGGY, RNFT1, WASHC4, EPB41L5, TRAPPC6B, MED7, SFR1, ARHGAP11A, DNAJC3, ARL14EP, VAMP7, RTRAF, SUMO1, NIFK, STK38L, ARFIP1, ZNG1F, ARPC2, EAF2, ZBTB37, MICU2, BCL6, RPSA, ATF2, P4HA2, TMED7, ENTPD1, COPS9, GDAP1, WTAP, ATOSA, HERC3, KLRB1, PNPLA8, KTI12, TMCO1, PPP2CA, TMEM88, RPL32, GNAI3, SNX2, SLC37A3, TMA7, NFIL3, IL18, OR52K1, STX8, RIOK2, UQCRQ, TVP23B, EXOC5, TXNDC12, CCDC82, AVIL, MME, LIPT1, DYNLT3, FKBP9, CCP110, ARRDC3, IFNG, YIPF4, CLDN9, BLOC1S2, ZNF281, ATP8A1, ORC4, UBXN2B, RECQL, TMEM126A, SLC9A8, TSPAN2, TPRKB, TNFSF10, NDUFS4, RNF141, RPF1, BCL2A1, ALG6, EIF4E, FBXO38, UFL1, SUMO4, RALGPS2, DCAF4L1, HEBP2, CDC37L1, ATG5, JTB, RBP7, RNF13, UFC1, SEC22B, CDADC1, TGFBR1, MPZL3, PUS7L, HNRNPC, RIT1, HORMAD1, RAB27A, DCPH1, ATP6V1D, XRCC4, TRIP4, RP2, ZNF33A, MTMR6, WBP4, ZNF22, RPL4, COQ5, NOP10, LSM1, RPL35A, STXBP4, ZSCAN16, GPR171, IFITM1, ZBED11, ATP6V1C1, ZNG1C, BBS10, ACAA2, GCA, DDX3Y, CEP135, IFI6, KCNJ2, ABITRAM, STAU2, MYL6, LXN, PIBF1, BPI, TMEM45B, CEBPZOS, SLU7, PIGB, TNFSF13B, MAD2L1, SAMD9L, NIPSNAP3A, CHIC1, EEF1AKMT2, RFX3, SNRNP48, RRAGC, RPGR, MAGOH, GPN3, RPL24, RPL39, TMEM256, IFT25, KTN1, R3HCC1L, ELF2, TMEM81, GIN1, AZI2, ADH5, SNX16, KBTBD3, MILR1, RNF7, G0S2, PGLYRP1, CDKN3, DPM1, ESF1, CRIPT, CD46, SMIM30, SPTSSA, LMNB1, IFI16, COXFA4, COMMD6, GTF2A2, MRPL30, TAF1D, STRN, AIF1, FAM91A1, SVBP, S100A12, CEP295, RPS24, EAPP, FERRY3, PTEN, TRAT1, TLR6, SNRPG, ZNF559, BRWD3, RPL11, CSE1L, ZNF226, HBP1, CDK14, CCNG1, PGAP1, CC2D2B, TTC33, CITED4, NMI, COG6, SLC5A9, NME8, C3orf38, FBXL5, PHF20L1, GMFB, ANXA3, SEPTIN5, SLC25A36, RPL26L1, ZDHHC13, ENY2, DNTTIP2, SEC62, LPAR6, OBI1, ZNF148, TCN1, RO60, ZWILCH, ZFYVE16, NDUFAF5, HECW2, NF1, TRDMT1, TOMM7, ZNF780A, RPL21, UFSP2, PRDM5, LYPLAL1, RMDN2, PUS10, EIF4E3, ELP4, NFIA, ZFAND1, PPP1CB, PDCD10, GNB4, IKBIP, UFM1, SHOC2, EBLN2, ARV1, CENPE, CYB5R4, SNRPD2, F12, GABARAPL1, PHF5A, NDUFA1, SAMD8, RAB2A, TTK, DPY19L3, RPL27, ARL11, POLK, IPO11, RESF1, SRPK1, TBC1D8B, ACSL1, MGST1, COPB1, CEBPZ, COMMD10, LTN1, ACTR10, REPS2, RNF146, SPOPL, PPP4R1, IER3IP1, RAB18, UQCRH, HBS1L, LMTK1, ODR4, RBM12B, TRIQK, WDR35, PPIG, RASA2, DDX60L, TDRD7, VAPA, ATP5PF, GLT1D1, POLR3F, LIN7A, QTMAN, MAB21L3, CLEC4D, RBMX2, PJA2, BST1, FRAT2, SLC38A6, SDHAF3, SNRPB2, FAU, POLR1F, MTF2, DGKH, BDH2, KLLN, TANK, GAPT, ERCC8, MOSPD2, SCRN3, CCDC59, RAB33B, EED, S100A9, ST8SIA4, RB1CC1, FGL2, IFIT1, NRDC, VPS29, DCTN6, ARL15, ZBED5, TMTC3, TBC1D23, CCNH, NDUFAF1, KYAT3, SENP1, ELMOD2, VAMP5, GPATCH2, HPRT1, C8orf88, TIAM2, TIPRL, KCNJ15, STK3, SDCCAG8, TRIAP1, ERV3-1, RPL6, CNIH1, RPS27, PRH1, POLB, ZCRB1, ZNF222, RGL3, CLEC4E, CHMP5, BLZF1, PURB, ING2, NOC3L, HPF1, SGO2, RTN3, MRPS22, PGM3, POC5, FGD4, NOP58, MSR1, CHML, RSRC1, ATG12, H2AZ1, GPSM2, MED21, RABL3, RCHY1, HACD4, KDM7A, SWT1, SAMTOR, COMMD8, DDX60, IFI44, SLC8A1, PPP2R3C, NMD3, MRPL51, CDK5R1, ZDHHC21, TAF7, ASPH, LAMTOR5, HAL, SOCS4, FPGT, SGCB, TAF1B, FRG1, POC1B, DCP2, RBM7, ZNF280D, MBOAT2, ITGB3BP, WASHC3, POLR2M, BLOC1S6, CUTC, OLFM4, PSMC2, ARL5B, CASP1, SLC49A4, DEFA1B, IFT20, SRBD1, PIGBOS1, C2orf76, LRRC40, PIK3CA, PACRGL, VPS26A, IFI44L, COPS8, RBM27, ZNF140, EIF3J, DYNC2LI1, ZNF608, DNAJC25, OGA, TRMT13, RPL41, PDK3, CDC42EP3, SEPTIN7, CEP63, P2RY13, DEK, DCUN1D5, GLIPR1, H4C4, PTRHD1, YPEL5, FOXN2, RBIS, TTC32, EYS, ADPRM, UBE2W, KIN, GLCE, PEX2, BMX, SNX6, ZNF24, SAT1, MTERF1, NT5C3A, CD36, TGFA, MYL12B, IL1R2, DRAM1, MTREX, EXOC6, AASDH, BLVRA, ZNF484, IGSF6, UBL5, FAR1, PSMG1, MRPL32, DEFA1, NUDCD1, CWC22, LYRM2, CHMP3, PMAIP1, SULT1B1, PPIL4, MAP3K13, THAP2, PLSCR1, HMMR, S100A8, ZNG1E, ARLN, RAB8B, EIF5A2, RCN2, SAMSN1, RGS18, BNIP2, SP3, METTL14, SETD9, DBI, PDS5B, WDR89, SLC26A8, METTL18, ERGIC2, C4orf33, BCAS2, PRKACB, NPL, LARP7, TP53I11, NDC80, ATP5PB, GIMAP2, GPR65, DHRSX, DDIT3, LYSET, FNIP1, SLC30A6, JAK2, FUT7, HP, SLC44A1, MRPL39, NGDN, ZBTB33, VCPKMT, SMCHD1, PRMT3, GET1, STXBP5, ZMPSTE24, SIGLEC5, ME2, GOLPH3L, CEACAM8, MRPL1, CEPT1, C21orf91, CAPZA2, SLC22A4, PTPRO, TNFAIP6, THAP5, LLPH, EIF1AY, NAPG, INSIG2, TRIM69, FBXO30, MKKS, LOC124904411, RPS21, BRCA2, NDUFB6, TP53INP1, CYP4F3, ZRANB2, SENP7, CMTM6, CALM2, IRAG2, KBTBD8, JKAMP, SLC22A15, IQCB1, FEZ2, TLR4, CLIC1, CAMP, HINT1, SERINC1, NAMPT, LIG4, COPS4, SLC2A3, TAS2R43, MBIP
